Paper: PMC11964755
Source: Rummagene, which extracts columns of genes from supplementary tables. Genes are given as human symbols even where the study used another organism, and not in the table's order.

Column: main.nxml-Table_1-Channel_1
Genes (5): CD1A, CD4, F7, F8, SLC25A5
